Paper: PMC7688645
Source: Rummagene, which extracts columns of genes from supplementary tables. Genes are given as human symbols even where the study used another organism, and not in the table's order.

Column: 41598_2020_Article_77318.nxml--Gene
Caption: MAP3K1, and SF3B1 showed significant associations with all of the three clinical features (Table **5**)  Association between the expression of driver genes and the other clinical featuresCCARID1ARUNX1GATA3TBX3NF1MAP2K4PTENSMAD4MAP3K1SF3B1
Genes (10): NF1, SF3B1, RUNX1, MAP2K4, PTEN, MAP3K1, TBX3, ARID1A, SMAD4, GATA3

Column: 41598_2020_77318_MOESM2_ESM.xlsx-Table_S1-Table_S1_List_of_driver_genes_35_unique_driver_genes_are_predicted_by_the_OncodriveFML_and_OncodriveCLUSTL_tools
Caption: of lymph nodes, and Nottingham prognostic index were collected (Table 1). All of the 17,**2**  Supplementary information
Genes (35): ARID1A, PDE4DIP, RUNX1, TBX3, ERBB2, AHNAK, BAP1, KMT2C, TP53, CBFB, ERBB3, ZFP36L1, NF1, GATA3, BRCA2, CDKN1B, FOXO3, KRAS, SMAD4, MEN1, AGTR2, MAP3K1, SYNE1, AKT1, GPS2, PIK3R1, CDKN2A, PIK3CA, DNAH2, NCOR1, SF3B1, PTEN, RB1, CDH1, MAP2K4

Column: 41598_2020_77318_MOESM2_ESM.xlsx-Table_S2-Unnamed_1
Caption: of lymph nodes, and Nottingham prognostic index were collected (Table 1). All of the 17,**2**  Supplementary information
Genes (633): TNFAIP3, BIK, THBD, DKK1, DAB2, PPP1CA, THSD1, ANP32A, RHOBTB2, GADD45G, SH3GLB1, PHLPP1, ADGRB2, HACE1, TSC1, ONECUT1, IGFBP5, TNFRSF10B, ITGA7, BHLHE41, TSC2, SYNM, PAX5, WNT11, MYO18B, PRR5, POU6F2, BRCA1, NEO1, THRB, CUL3, ERRFI1, CADM4, RAB25, PRODH, SASH1, SHPRH, ADPRH, EIF2AK2, PAWR, CAV2, XAF1, CDK2AP1, PHLPP2, THBS1, VHL, PMS2, MTAP, TMPRSS11A, FAM120A, SIAH1, RASSF2, RB1CC1, ETS1, RBL2, CAV1, FBXL13, NDN, SMARCB1, PDGFRL, GGNBP2, DKK3, S100A11, SMARCA2, NBL1, HOPX, CTNND1, CHFR, ZBTB7C, PACRG, CCN6, VPS53, PTPA, EPHA1, VCL, BARD1, FADD, MTUS1, MAFB, LSAMP, POU2F3, PCGF2, FBXW7, AXIN1, TP53BP2, MINDY3, GPC3, PF4, TTC4, SDHA, TMEFF1, LXN, MXI1, SERPINI2, PPM1L, GLIPR1, MLH1, RBMX, WWOX, BANP, PLAAT2, CMTM5, STK11, ERBB4, HTRA1, FAT4, E2F1, SOX7, ABI2, CDKN1A, ATR, TCTA, PLK5, BLM, GADD45GIP1, CCN2, BICRA, CASP8, AMH, NME1, CUL4A, CADM1, FRS3, SUFU, KLK6, MT1G, PTPN2, ITGAV, CEACAM1, SAFB2, VWA5A, ALDH1A2, PTPRD, TRIM13, NAPEPLD, ARID1A, GJB2, MST1, GORAB, TFE3, MYBBP1A, CBFA2T3, LZTS1, DOK3, DCC, CDKN2B, PLAAT4, HTATIP2, WT1, DIRAS3, TCHP, DPP4, PAX6, PYHIN1, FANCG, CAVIN3, RBM6, KLK10, EEF1A1, IRF8, CCNC, IL17RD, NEURL1, KDM3B, SMO, PLEKHO1, KLF4, DDX3X, TSG101, ITGB3, PARK7, UNC5B, ERF, ARF1, TCF7L2, ZMYND10, UNC5A, SOD2, CABLES2, RCN2, HIC1, EFNA1, CDH4, PTCH2, GSTT1, SLIT2, SPTBN1, TCEAL7, FBXO31, STEAP3, HBP1, HINT1, SAFB, CDH1, IRF3, CTCF, CDH11, PLXNC1, DAB2IP, HECA, AIP, TGFBR3, TSC22D1, EIF1, HTRA3, COL18A1, LATS1, SEMA3B, UBE4B, CST6, LGI1, L3MBTL4, ING2, ADGRB3, TCF4, NDRG2, SPRY2, INPP4B, PRKN, NFKB1, TWIST2, PDCD4, SMAD2, BCL10, ZC3H10, RBM14, PTCH1, NOP53, PHF6, GPX3, CABLES1, SCRIB, BUB1B, CEBPA, EXT2, HDAC3, FOXO4, CADM3, MAPKAPK5, INTS6, PBRM1, LRP1B, GALR1, EDA2R, SMAD3, MAP4K1, RPS6KA6, TUSC2, MSMB, PTPRJ, SIK1, CDK2AP2, CEBPD, MBD4, YAP1, ADAMTS9, C10orf90, CEACAM7, PHB1, RASSF1, CYLD, AMER1, BECN1, GNMT, RARB, CDKN2C, FOXP3, HTRA2, ANXA7, EPB41, UNC5C, PTEN, PAFAH1B1, BRD7, PHOX2A, PRDM1, ESRP1, TRIM3, MTSS1, SCGB3A1, KCTD11, TFAP2A, ATM, FYRD1, CHUK, DMBT1, PINX1, RASAL1, CUL5, MAP2K4, DPH1, NCOA4, PRDM4, PLCD1, HSD17B7, TGFBI, PAX4, NGFR, FOXO3, RUNX3, RAP1A, FH, PTPN6, RPS6KA2, KRIT1, SYT13, ETV6, DNAJC11, GTPBP4, SOX11, PNN, RBBP7, CAPG, CHD5, HPGD, ZBTB16, TP73, TXNIP, NR0B2, DMTF1, RHOB, PPP2R1B, UFL1, CYGB, CDC73, THOC5, ING1, NOTCH1, LTF, MCTS1, EPHB2, NDRG1, PCDH10, KLF5, DNAJB4, ID4, BMP10, PLPP1, YPEL3, COPS2, ARHGAP20, AIMP1, ST7, JDP2, ARHGAP29, IL24, PLAAT3, BAP1, SP100, ARL11, PPP1R1B, FBXO32, CTBP2, HIPK2, BTG2, CDK11B, SYK, RASSF8, DLEC1, EXT1, TBX5, ZYX, DUSP6, BRMS1, NRSN2, AIM2, RASSF4, EPB41L3, BLCAP, WNK2, RNASEL, PPP3CC, LRRC3B, DAPK3, EI24, FABP3, IGF2R, CDKN1C, RHOA, PAF1, PMS1, SIRT3, AXIN2, PLA2G2A, LATS2, SFN, FHIT, NF1, CHEK1, SIRT2, DEFB1, NDRG4, ARHGEF12, GJA1, RASSF10, MAL, FOXC1, BMP2, DLC1, ZFP36, DUSP22, OPCML, CUL1, ARID2, RPL10, ZIC1, LOX, PDLIM4, TP53INP1, EGR1, ANXA1, IGFBPL1, IFNA1, WDR11, GPR68, CAMTA1, CCDC136, SPINK7, MCC, PRDM2, LHX6, TSSC4, TIMP3, BRF1, DOK2, MUC1, SMARCA4, MMP11, MFHAS1, APC, IDH1, EGR2, RECK, SRPX, SFRP1, EFNA5, PLPP5, NR4A3, ESR2, SLC26A3, ZNF366, LIN9, UHRF2, FAT1, PLCB3, EXTL1, TFPI2, ASXL1, IGFBP3, TOPORS, BTG4, WIF1, ASCL1, TP63, ZNF382, CNTNAP2, WNT5A, NF2, EXTL2, KIF1B, PKD1, HLTF, S100A2, JUP, IFT88, PRKCI, APC2, CDKN2A, HOXB13, CLDN23, ARHGAP35, RASL11A, CREBBP, DOK1, RINT1, FOXA2, RAP1GAP, BAX, ZDHHC17, PPP2CB, CDH13, PDS5B, BRCA2, GSTM1, MSH2, STAT5A, IRAG1, NSD3, PFN1, SERPINB5, SLC5A8, ARMC10, MAF, CYB561D2, RASL10B, AKR1B1, FOXP1, NHERF1, BCR, LITAF, CD82, FRK, PLEKHG2, PAEP, IGFBP7, CLU, EMP1, KANK1, DENND2B, DLG1, MFSD2A, COL4A3, IRX1, AHRR, ZFHX3, KDM8, PYCARD, ARID3B, PRKCD, TES, DIRAS1, MOB1A, RBM5, EXTL3, PTPN12, SDHD, TNFRSF10A, SLC67A1, TMEFF2, SMAD4, BIN1, RAD51C, CHEK2, TET2, MUTYH, MPP3, PML, PRICKLE1, SFRP5, PLCE1, STARD13, KLF10, CDKN2D, EHF, VIL1, KL, KCNRG, PRKAR1A, AGAP2, RND3, IGFBP4, ZBTB18, RASSF5, EGLN1, TRIM35, CREBL2, APAF1, SMYD4, PEG3, GSDME, TMEM127, MEN1, DIDO1, ADAMTS18, NKX3-1, CST5, MAD1L1, RNASET2, ATP8A2, TP53, GPRC5A, THY1, PTPRK, TSPAN32, FES, CTDSPL, BNIP3L, MN1, CTBP1, PLK2, CUL2, LRIG3, NPRL2, PDX1, SOCS1, PHLDA3, BEX2, GABARAP, RASL10A, SDHB, FOXO1, LIMD1, EEF1E1, GAS1, PANX2, PALB2, ING4, ING3, SEC14L2, RBX1, NR4A1, ING5, KLF6, ITGB1, FLCN, MCPH1, UCHL1, SPINT2, PLAGL1, MAFA, ZDHHC2, TGFB1, XRN1, NIT2, SLC39A1, NRCAM, ISG15, TGFBR2, DAPK1, RBL1, AKAP12, SOCS3, ECRG4, ST13, EGLN3, IRF1, EPHB4, KISS1, TRIM24, RB1, TUSC3, CPNE7, ITGA5

Column: 41598_2020_77318_MOESM2_ESM.xlsx-Table_S3-Unnamed_1
Caption: of lymph nodes, and Nottingham prognostic index were collected (Table 1). All of the 17,**2**  Supplementary information
Genes (694): TAF1, STMN1, RBM14, URI1, FOSL1, VAV3, YWHAQ, PIM2, GPM6A, IL7R, ZFAND4, TWIST1, MRE11, WNT3, SKIL, AXL, INTS4, NTRK1, FOXG1, ITK, NPM1, TFE3, PAX4, LMO3, CHIC1, MET, TRIB2, PLAG1, CXCL2, AKIRIN2, RIT1, CDX2, SPI1, AHI1, RARA, NUTM1, RUNX1, EGFR, BIRC3, PRDM8, SMURF1, FGR, CRKL, EEF1A1, SMO, FOXP1, NINL, SNCG, CSF1, PAK1, PIM3, GREM1, COPS5, SIRT1, TLX1, SPAG9, FGFR4, LMO1, TCF3, CDKN1B, WNT10B, NBPF12, FUBP1, IDH1, TRIP6, ETV4, MECOM, CDC5L, MYCL, DNPH1, MFNG, ERG, NOTCH1, AGRN, ZNF217, CCNB2, YY1AP1, MEFV, RUNX3, MRTFB, NSD3, GRK3, BIRC2, MLLT11, S100A7, EVI5, ETV6, SART3, TMPRSS2, S100A8, EN2, FGF6, WNT1, PTP4A1, PSMD10, PARK7, CNTN2, CBFB, SRSF1, NET1, SPATA4, USP4, BCL3, SWAP70, AGAP2, IGF1R, SETBP1, SSX2B, GALNT10, DIS3, YES1, KSR2, FOXQ1, SPARC, CBLL1, CBLB, LIN28A, GOPC, CYGB, PPP1R10, ARHGEF2, KDM5B, TPR, CEP43, JUN, NAAA, TAL2, WNT10A, FOS, SRC, RBM15, CDC6, PIR, YBX1, MAF, RAF1, INPPL1, ARHGEF1, NCOA3, CXCL3, PTPN11, BCR, ZIC2, MYC, ERBB4, FGF5, MCTS1, GNAS, SERTAD1, SETDB1, BAIAP2L1, ECHS1, CROT, GATA6, CD24, AFF3, KDM2A, MAFA, IST1, GFI1, BCL6, ESPL1, PRDM14, BAALC, CCDC28A, IGF2, ERAS, TRIM8, HSPA1A, JAK2, BRAF, KLF4, MEF2C, CHD1L, ROCK1, HDGFL2, TRAF6, SAG, TBC1D3C, JUNB, ERVW-1, RASSF1, GATA1, MOS, ERBB3, TKTL1, PLK1, DCUN1D1, NANOG, SERTAD2, ELL, MYB, FGFR3, DEK, ILK, RING1, CTNND2, CTSZ, VAV1, DDX6, MLLT3, MAP3K7, ELAVL1, PDGFA, PRDM10, IRF2, MIEN1, RAB11A, SALL4, MLANA, PPP1R14A, ELK3, PLAGL2, EPS8, HNRNPA1, PITX2, CT45A1, MACROD1, DDB2, MITF, AURKA, MYD88, CUL7, PTP4A3, CCNL1, KLF5, DDHD2, FYN, HSPA5, JAK1, LCN2, ABL1, PATZ1, HHEX, RAC1, SQSTM1, GSK3A, NRAS, IFNG, SIRT6, CCN4, FRAT1, BOC, PTTG1, HRAS, ETV3, PIK3R1, CHL1, GNA12, CBX8, IGF2BP1, TEC, TFG, PRKCI, BCL11A, RRAS, THRA, RRAS2, FEV, CIP2A, JUP, TYRP1, TXN, TFCP2, TAF15, NFKB2, IKBKE, ZMYM2, NSD2, IKZF1, CRK, PBX1, GFI1B, CXCL1, DLX5, PARM1, PBX2, PPP2R1A, BCL2L1, CCNB1, PAX8, PML, SET, RSF1, PDGFRA, CREB1, AQP1, AR, MCL1, REL, GLI2, HAS1, SFPQ, ZBTB16, NECTIN4, RBM3, TMEM140, SYK, RNF43, DDIT3, RGR, ERBB2, PDZK1IP1, HES6, AFDN, CBX7, FGF4, CCDC6, LSM1, SOX4, ECT2, CAV1, UCHL1, RAB18, TSPAN1, PDGFB, SSX2, MERTK, HSPB1, KIF14, EEF1A2, LCK, MTOR, KLF8, KAT6A, CARD11, FZD2, NUP98, FGF3, CDON, FGFR1, EEF1D, RAB22A, MST1R, MEIS1, CDKN3, SIX1, TGFB1, RHO, XCL1, CDK4, ELF4, EML4, BLK, TLE1, FES, SEC62, INTS7, BRF2, CMC4, DAXX, CRTC1, STRA6, PA2G4, ALDH1A1, MACC1, TAL1, TCL1A, E2F5, FNDC3B, RGL4, WWTR1, SKI, GOLPH3, GNAQ, ATF1, TYMS, GNAI2, KIT, GRM1, FUS, ID1, KLF2, BCL11B, NTRK3, TRIM32, E2F1, MMP12, MUC1, RERE, ITGA3, CTNNB1, GPR132, PPM1D, HOXA1, CENPW, CDK5R2, MRAS, E2F3, RINT1, UHRF1, MAFB, AGFG1, FLT3, EVI2A, PTMA, ID2, PIM1, WNT2, HOXA9, RIOX2, ETV1, BRD4, XIAP, LAPTM4B, COPS3, SEA, CTTN, TAC1, CABIN1, RHOC, BCL9L, RBMY1A1, ADGRF1, AKT1, MDM2, SUZ12, RUMY1, DPPA2, GLI1, PRDM6, ANP32D, AKAP13, PBK, PRDM15, BCL9, MBD1, WT1, TBC1D15, FOXA1, VIM, DCD, PTCH2, SATB1, TBC1D1, NUP214, MTDH, ZNF268, TRIO, RAB23, KMT2A, UBE2C, VAV2, CUX1, ERGIC1, PRAME, CCND1, MPL, STYK1, LHX1, PAX3, AKAP9, CRLF2, PLXNB1, PPP1R13L, BIRC5, ETS1, PLAC8, RUNX1T1, CDK14, LMX1B, MTCP1, MYCN, FASN, NUAK2, DSG3, BCL2A1, ASCL1, PAK5, MCF2L, OLR1, SGK1, SPRY2, MLLT1, CAMK1D, GAB2, FHL2, CDK6, INTS1, BCKDHB, SLC12A5, FOXM1, RPL23, FGF8, ALK, HOXD9, BCL2L12, JUND, KLF6, CCN2, PRKCA, HMGN5, FOXO1, BCL2, TP73, HLF, PTTG2, PRMT5, INTS5, RET, FGF10, PSIP1, ACTN4, EZH2, ARID3A, LMO4, PTP4A2, LEF1, SREBF1, MAP3K8, NEDD9, SNAI1, CXCR4, TP63, ACOD1, AKT2, PPARG, LMO2, BMP7, KRAS, MFHAS1, RALGDS, STAT3, BARD1, ZNHIT6, MNAT1, NSD1, SOX2, ATF3, SERTAD3, SLC3A2, YY1, RHOA, CSF3, PELP1, INTS8, ROS1, FEZF1, PIK3CA, CSF1R, SYT1, PRDM16, PIWIL1, ZBTB7A, CDKN1A, PAX2, GNA13, ZNF703, PADI2, USP6, LAMTOR5, WAPL, BMI1, WNT5A, MALT1, TCL1B, DPPA4, MDM4, HMGA1, TRIM28, YWHAG, PCLAF, TNS4, CTBP2, IRF4, MCC, SKP2, PTCH1, PRDM9, HOXD13, MAGEA11, NCOA4, ELK1, TCP1, RFC3, IRS2, MSI1, YWHAZ, NFIB, TGM3, CDH17, YEATS4, KDM4C, SRSF3, ARHGEF5, HSPA4, ARAF, CDC25A, MMS22L, CDC25C, AFF1, CEACAM6, PRDM12, NANOGP8, EWSR1, TBX2, MAS1, CNR2, NME1, FLI1, SSX1, HDAC1, YAP1, TNFRSF1B, PTTG1IP, TACSTD2, STIL, EPHA2, MPST, EIF3E, CSF3R, MUC4, INTS3, NKX2-1, AKTIP, DUSP12, AHCYL1, PTK2B, MN1, GALR2, FIP1L1, EIF5A2, HAX1, LIN28B, ENTREP3, USP22, GLO1, RAB8A, LETMD1, BANP, MAPRE1, CDH1, CKS1B, SRSF6, ADAM28, CUL4A, EPCAM, GPM6B, HMGA2, CCNE1, TSPY1, UBE3C, BAX, MAML2, PTK7, ASPSCR1, LDHB, GLI3, CBL, SACK1D, EIF3I, PRDM13, TALDO1, FDPS, TBC1D3, AIMP2, CRYAB, TBX3, TBC1D7, SRSF2, PIGU, GMNN, ETS2, MCF2, ABL2, CAPG, OTX2, GPAT4, TREH, NEDD4, CSNK2A2, S100A4, INTS2, FGFR2, CDK8, NOTCH4, DUSP26, ENTPD5, SS18, EMSY, TINCR, CYP24A1, SBSN, SMR3B, TPD52, RAP1A, PRKCE, CDK1, TRIB1, CSNK2A1, ADAM9, PDGFRB, CFLAR, EIF4E

Column: 41598_2020_77318_MOESM2_ESM.xlsx-Table_S7-Table_S7_Association_between_the_expression_of_driver_genes_and_the_number_of_positive_lymph_nodes_CC_0_CC_correlation_coefficient
Caption: of lymph nodes, and Nottingham prognostic index were collected (Table 1). All of the 17,**2**  Supplementary information
Genes (12): NCOR1, GATA3, RUNX1, ERBB3, ARID1A, MAP2K4, NF1, BAP1, MAP3K1, PTEN, SMAD4, TBX3

Column: 41598_2020_77318_MOESM2_ESM.xlsx-Table_S8-Table_S8_Association_between_the_expression_of_driver_genes_and_the_Notingham_prognostic_index_CC_0_CC_correlation_coefficient
Caption: of lymph nodes, and Nottingham prognostic index were collected (Table 1). All of the 17,**2**  Supplementary information
Genes (16): NF1, GPS2, BAP1, ERBB3, GATA3, ARID1A, TBX3, ZFP36L1, RUNX1, NCOR1, MAP3K1, CDKN1B, PTEN, MAP2K4, SMAD4, PIK3R1

Column: 41598_2020_77318_MOESM2_ESM.xlsx-Table_S9-Table_S9_Association_between_the_expression_of_driver_genes_and_cancer_stage_CC_0_CC_correlation_coefficient
Caption: of lymph nodes, and Nottingham prognostic index were collected (Table 1). All of the 17,**2**  Supplementary information
Genes (10): RUNX1, NF1, GATA3, SMAD4, TBX3, ARID1A, CDKN1B, PTEN, MAP2K4, MAP3K1

Column: 41598_2020_77318_MOESM2_ESM.xlsx-Table_S11-Table_S11_Association_between_the_expression_of_driver_genes_and_the_Notingham_prognostic_index_CC_0_CC_correlation_coefficient
Caption: of lymph nodes, and Nottingham prognostic index were collected (Table 1). All of the 17,**2**  Supplementary information
Genes (7): KRAS, SF3B1, CDH1, PIK3CA, KMT2C, CBFB, CDKN2A
